Source: Rummagene, which extracts columns of genes from supplementary tables. Genes are given as human symbols even where the study used another organism, and not in the table's order.

Genes (93): MBD2, GOLGA8N, BIN1, MXRA7, DGKD, ZC3HAV1, CAMK2B, SIGLEC14, MBNL2, TPM2, MEAF6, PDLIM3, TPM1, MBD1, TTN, SORBS2, NBPF1, PRRG1, MBNL1, CLASP1, ATP5PF, ANK3, ARHGEF10L, ARVCF, UNC13B, KY, SORBS1, KIF21A, ACKR1, TBC1D24, THNSL2, METRN, NUMA1, ADD3, ARHGEF7, SMG1, SLC6A6, CRTC2, NCOR2, MAPT, CCSER2, PDLIM5, FBLN1, PTPN20, HLA-B, DUOX2, SLC25A17, ITGB6, TLL2, LRP11, FEZ2, FAM169A, FCGRT, CXCL12, GOLGA4, SLC13A4, ATP6V1F, CLTB, TNNT3, EPN2, CYP4V2, USP9Y, SPIDR, DMXL1, CACNA1C, MSI2, SGIP1, SCHIP1, ZFYVE21, SSBP3, GOLGA8A, PML, TNNT2, COX14, TECR, MYH11, MYRFL, FBN1, SYNE1, SSH1, FUBP3, DOCK9, MYOM1, LIMCH1, PLEKHA7, PTPRB, SAXO2, TLN1, PKP4, HLA-F, NPIPA5, MEF2D, SIRPA
Column: ncomms11067-s2.xls-DEXSeq-Gene_ID
Caption: Supplementary Data Set 1MISO analysis

Genes (91): DMXL1, SGIP1, PLEKHA7, SSH1, NCOR2, METRN, TNNT2, CYP4V2, MEAF6, SLC13A4, PRRG1, ITGB6, ZC3HAV1, USP9Y, ARHGEF7, TNNT3, TPM2, LIMCH1, ATP6V1F, NBPF1, MAPT, FUBP3, TTN, SLC6A6, ARVCF, SORBS2, CAMK2B, FBLN1, PTPRB, GOLGA8A, THNSL2, ATP5PF, FEZ2, TECR, MBNL2, MSI2, ACKR1, CLTB, SMG1, COX14, DOCK9, PML, CXCL12, CRTC2, MBD2, MBD1, SPIDR, FBN1, SIGLEC14, ARHGEF10L, FCGRT, SIRPA, DUOX2, NUMA1, BIN1, MYRFL, MBNL1, MXRA7, SSBP3, SLC25A17, UNC13B, CCSER2, DGKD, PKP4, ZFYVE21, KIF21A, SORBS1, PDLIM5, TBC1D24, TLL2, CACNA1C, LRP11, MYOM1, FAM169A, CLASP1, TLN1, EPN2, ANK3, HLA-F, PDLIM3, MEF2D, HLA-B, SCHIP1, GOLGA4, SAXO2, SYNE1, KY, MYH11, ADD3, TPM1, PTPN20
Column: ncomms11067-s2.xls-DEXSeq-Gene_Symbol
Caption: Supplementary Data Set 1MISO analysis

Paper: PMC4831019
